Paper: PMC10338594
Source: Rummagene, which extracts columns of genes from supplementary tables. Genes are given as human symbols even where the study used another organism, and not in the table's order.

Column: 13105_2023_Article_968.pdf-1-Gene
Genes (6): CBS CD163 CD86 HPRT1 IL6 MRC1
